Paper: PMC11535547
Gene lists read by software from the paper's tables and supplementary files (Rummagene). Names were converted to human gene symbols, whatever the organism studied; row order is not kept.

Column: 41540_2024_Article_454.nxml-Table_6-Cytokine
Genes (5): CCL2 CCL23 CCL5 IL6 VEGFA

Column: 41540_2024_Article_454.nxml-Table_6-Cytokine_1
Genes (5): CSF2 IL10 IL17A KRIT1 TNFSF13B
